Paper: PMC5545179
Gene lists read by software from the paper's tables and supplementary files (Rummagene). Names were converted to human gene symbols, whatever the organism studied; row order is not kept.

Column: 40510_2017_Article_177.nxml--Cytokine
Caption: Intra-operator reliability showed that cytokines IL-**1**  Summary of p values from ANOVA analyses with time and treatment factors using the test and control teethIL-1βIL-2IL-4IL-5IL-6IL-7IL-8IL-10IL-12p.70IL-13IFN-γGM-CSFTNF-α
Genes (7): IL10, IL13, IL2, IL4, IL5, IL6, IL7
